Paper: PMC11039612
Gene lists read by software from the paper's tables and supplementary files (Rummagene). Names were converted to human gene symbols, whatever the organism studied; row order is not kept.

Column: 41598_2024_59901_MOESM3_ESM.xlsx-WT-KO_1-Unnamed_1
Genes (2013): RTN4 TRIOBP PDLIM4 PPP2R1A PNN FEN1 PHPT1 COPG2 DPP9 CRIP2 CLEC3B C4orf36 NAGLU DDAH2 ZPR1 CARS1 BRCC3 PRNP NUDT1 RP2 FAM3C RPL22 HSD17B10 B3GNT2 MIX23 IFT25 DCTPP1 PSMB9 USP39 VAT1 PIP CCT3 PDIA4 RPRD1B METTL26 APP GGH CHCHD4 EIF3F DNAJC3 DKC1 NUDT5 NOP2 PABPC4 NANS P4HA1 PFN1 SERF2 TXNDC15 PDLIM7 PPP2CB FLNA PALM2AKAP2 ITGA5 CNOT3 BLVRB AASDHPPT CLCC1 NELFE S100A11 PTPN11 SP100 IPO11 EEF2 RPL5 RPL14 ETFB MGLL PPP1R12A NCOA5 PLS3 TSC22D4 HNRNPA2B1 EIF2AK2 AKAP12 CBL SUPT6H WASF2 CHMP5 TLN2 NIT1 PDGFRA QDPR CCDC80 VAPA RO60 EML2 TUBA1C UBA2 FHL1 SUB1 TXN SORT1 RSF1 IRF2BPL HSPA8 COPS6 LRRC17 BAG2 LAMA3 LZTFL1 LAMA4 UBR4 CALR CRKL GANAB IRF3 AP1G1 AIMP1 KPNA1 HNRNPD TNFRSF12A DECR1 PGM3 EMILIN1 CDK1 DNASE2 TJP2 ABHD14B DLST ARPC5 CCDC43 AHNAK ADK XRCC5 ADI1 DST NIF3L1 WDR44 CD109 SARNP LARS1 NIT2 IGFBP4 MGAT2 DCTN3 WBP2 SGTA IARS1 RSU1 LPP STIP1 TPD52L2 NUCKS1 ANXA6 LRP11 AGFG1 BPHL HGS PTPRF NCBP3 SEC24A IDH1 WTAP NEDD4 MTA1 IGFBP2 MCM6 IRGQ UBAP2L MRPL12 PRDX5 PTPRJ AIFM1 MACF1 ACIN1 HNRNPA3 CAST PXDN DNER POLDIP2 CAVIN1 PLOD3 AK2 NUSAP1 DCPH1 APEH CCS GSR VCAN POFUT1 PNPO NMI ECI1 CST3 POLR1G NELFA MAGOHB RPIA TRIO SEMA7A BRD8 CNDP2 BABAM1 ERAP1 SF3B1 NUP153 HNRNPF RPL29 HYOU1 NCBP1 ACO2 OPA1 UBQLN2 MCFD2 SMAP2 PTGR1 CTSC PSMG3 SND1 TXNDC17 IL7R ACTL6A ELOB ME2 SEMA5A EIF3A SPTBN1 FDPS TMSB10 GBP1 OCLN PRPSAP2 CDH6 AAK1 LIMA1 NPEPPS COPB1 VASP CASC3 NCKAP1 ABCE1 CHID1 VAPB RAB14 LMNA PVR FSCN1 UROD CDKN1B NLGN1 PRKAR2A SEC24B BOD1L1 DPCD HMOX2 SH3GL1 KYAT3 HNRNPUL1 PTRHD1 TRHDE USP7 PTK2 TRIM28 SRGN OXSR1 PRMT1 SF3B4 DIABLO TALDO1 NARS1 LRRC59 ATIC RABEP1 ILF2 MMP1 ACAP2 ARSB PPM1F PSMB6 COX5B SDHA GALNT2 CTPS1 AKR1A1 NELFB CSTF2 RRM1 ITGBL1 CHST14 ZNF326 YAP1 SERPINI1 HNRNPH1 ALDH9A1 KANK2 CHD4 PEBP1 PPT1 GALNS XXYLT1 SCFD1 TACC3 SHMT1 PPIB NAE1 MDH1 COPS5 MB21D2 BCAM EPHB4 PLXNB2 ANKFY1 RAI14 GDI1 LRPAP1 MET ADISSP SLC22A4 STX7 DKK1 PSMB5 PSMD1 ANXA1 CAVIN3 PSMD14 MYH9 FHL2 SMNDC1 PPAT GNPDA1 RNASET2 CD63 NEO1 SF1 AREG SRP68 TBCA NUP50 CCNK CRTAP ME1 GDF15 XPO1 PSMC1 GLTP ADPRS EIF4B FXR1 YARS1 TBCB MICB EXOSC2 TRIR PTPA LZIC LOXL2 DNM1L GBE1 RBM25 SH3GLB1 NEXN C5orf22 BOLA2 COL4A2 FUBP3 CTSZ RUVBL1 TSG101 ACADVL SEMA3A NOP56 KYNU SNRNP70 S100A6 CAPZA2 PARP4 PAXX FDXR PRRC2C ATOX1 ITPA FAH RANGAP1 PDLIM5 MAN2B2 NES MYDGF EIF3J BCAT2 CIAO1 PITRM1 SEZ6L2 SART3 CAPN1 SYNE2 FN3KRP SBDS NAA25 WDR1 DNM2 TMED7 TIE1 SPIN1 PGK1 EIF4G1 OVCA2 TRAP1 PACSIN2 CD99L2 SLC38A10 ERP29 TRIP11 SNRNP200 HMGB3 GLB1 PPP2R5D MSN ECM1 PTN EIF3K NDRG3 ACTR1A COL7A1 HBS1L CUL1 EPHB2 PLAA BMP1 CCN2 CTBS MEGF6 HIRIP3 FNTA DAP ECHS1 PCID2 WAPL SRA1 LOXL1 PLIN3 MRI1 FHOD1 SNRPA1 ZC3H4 PPIE SPTAN1 COL16A1 TSNAX REXO2 HNRNPAB MLLT1 NUP214 PTMS SERPINE1 DNAJC7 YBX3 DHX9 LEMD3 DCTN4 ADM SUPT5H NOP58 ANG WDR77 ANP32A BCLAF1 FSTL1 GCNT1 FLRT2 RPL28 CPD CBX1 RABEP2 PARVA AIDA HPF1 NHERF1 PTX3 HMGCL NQO1 GOLGA5 COX4I1 DPP3 CRYZL1 CLINT1 HNRNPA0 PSMB10 LNPEP ARFGAP3 PAIP1 NSL1 TXNDC16 CD99 UTRN C1GALT1C1 TWF2 BIN1 JPT1 NUCLEOLIN GABPA BRK1 PRCC CIRBP CUL4B IQGAP2 MCMBP AP1B1 SERPINB1 PRTFDC1 HDLBP GAS6 FTH1 EIPR1 PIN1 CCN1 PDCL3 CYCS CKAP5 PSMB2 TOMM34 ADRM1 FARSB SEMA3C ADA TFPI2 LMNB2 METRNL DIDO1 TGOLN2 METAP1 ACAP1 RGMB MOCS2 CRAT ADD1 SRP72 NAXE SPR COA4 PDIA3 SDF4 PLEC MATN3 PLCG1 SUCLG1 CCAR1 TPI1 SERPINB6 PAICS POMGNT1 ECH1 PRSS23 QSOX2 SRP9 RPA1 GINM1 SGCE EIF4A3 RRP9 SMARCC2 H1-5 WBP11 SCP2 PPWD1 SH3BGRL PRKCSH SRSF5 METTL3 RBBP7 MTA2 ACYP1 GART PLD3 RCN2 MDH2 MDC1 PTPN23 PSME3IP1 DCTN1 LARP7 IRF2BP1 MESD SMS GOLIM4 PNMA2 TFPI CTSA NUMA1 VBP1 POLR2B HMBS CDKN2AIP SH3GLB2 CHAF1B EIF4H EHD1 KLC1 EXOSC7 EPB41L2 ANTXR1 CMBL MYO1C MCM2 PLOD2 CALU IGFBP5 CXCL8 NRDC CTSD PPP4R3A XPOT SPRYD4 HMGN1 SCAF11 SNRPD3 FKBP4 MAPRE1 SH2D4A P4HB SIN3A ASAH1 IL1RAP PSMB7 GTF2F1 NUDCD2 ACAT1 COX6B1 PSMD9 POLR2A HGF RAP1GDS1 MAP7D1 SAFB GTF2F2 CANT1 CCT6A APLP1 PRRC2A CCT2 U2AF2 SF3A1 HEXIM1 DNPEP CBR1 MPRIP STAU1 PUF60 TOM1 AHCTF1 FKBP1A SLC4A1AP PCYT2 RNH1 CUL5 PODXL RPLP2 NT5C3B LAMB1 RCN3 GNPTG PAPOLA SSBP1 BCHE AKR1C1 RBM3 LTBP3 CPNE3 PRPS2 HNRNPUL2 ASPSCR1 EPS15L1 USP5 SMARCA5 TRNT1 COL1A2 PRDX3 RBBP6 TIGAR TCP1 PTPRK HMGCS1 RAVER1 DARS1 HOOK3 BCAR1 GLS GRIPAP1 PPIL3 XPO7 CKAP4 TP53BP1 BDNF IFI35 NME1 C9orf78 SMTN MIPEP SLITRK5 SERBP1 TFAM HSPA4 MANBA TKT TPM1 CDH4 MORF4L2 SKIC8 CLIC1 LAP3 MOB4 DBI TKFC ALAD UACA PDCD5 ALDH18A1 EML1 STAG2 CAVIN2 GALNT16 MAPKAPK2 MAN1B1 PTPRS TIMM8B ASL SQSTM1 CADM1 PGD KRT2 VPS35 ADSS2 LRRC40 ADSL CGREF1 DEK HNRNPDL PCOLCE2 MANF PAM HDGFL3 KAZALD1 USP15 LAMA5 EIF4EBP1 NRBP1 RTBDN MTHFD1 VIM GREM1 COX5A ATP5IF1 ALDOA XRCC6 SOD1 S100A9 OPTN MMP19 NPM3 DTX3L DNMT1 RPAP3 EDIL3 KIF5B LAMP1 NAGPA CHAMP1 GRSF1 SNX6 PCM1 OSBP LRP8 TXNDC12 RWDD1 NHLRC3 RPL21 RTRAF CXCL1 PDE5A CRK PDCD10 ABI3BP LMO7 WNT5B HEXA NAA10 CCBE1 PTK7 TIA1 PPCDC SRRT LMAN2 ATP1B3 SF3B6 DSP ZNF622 CMPK1 ABRACL TP53 RABIF SOD2 PLAUR P4HA2 HNRNPM DDX42 SERPINB2 ANPEP PSMA7 CKB S100A13 CLSTN1 CZIB LAMB2 HSP90AA1 PICALM LGALS3 BRIX1 FLYWCH2 LAMA2 PROS1 NCK1 STC2 SRM NUP93 CTR9 B3GNT9 MKI67 KDM1A EXOSC6 MPI SERPINF1 RIF1 GYG1 LOX CUL3 USP14 HLA-C MIEN1 PACSIN3 PUDP GOLPH3 EHD2 HSPD1 COL1A1 LRPPRC PBK RMDN1 NSFL1C NECAP2 DYNC2H1 HK1 KRT1 CAP1 TSLIG3B EXOSC9 PSME3 HSPH1 NSF BCL2L13 UBE2R2 PREP BLMH PSAP ITGB1 GSS SMARCE1 MAN1A1 LRRC47 FN1 LSM14A RPL7 LRP1 NEGR1 RCC2 HSPA13 OSTF1 MTAP G3BP2 GALNT7 HLA-A COX17 XRN2 C1QBP DCBLD2 PSAT1 FGFR1 NAPA ARHGAP18 STC1 FAM107B NIBAN2 TOR1B FUCA2 ALCAM RAD23B ARFIP1 COL3A1 NT5DC1 HMGA2 PDE12 HMGN4 EFEMP2 NR2C2AP LDHA EIF2B1 CDC37 ECPAS SCRN1 UBFD1 LASP1 FARP1 MTREX DDX21 RPS14 CSTB ERP44 DPYSL3 SLTM MAP2K2 IDI1 EXOC7 PSIP1 SNCA CUTC GLO1 MAT2B PLAT KITLG HIBADH ACTN4 ACAT2 RPL32 HTATSF1 DDX46 CWF19L1 TCEAL4 ADAMTSL1 CAPN2 MAP1A EIF4G3 PITPNB ARCN1 TSLIG3A VIRMA TM9SF3 IGF2R ASH2L EIF2S1 ZMAT2 RANBP1 PAK2 CARHSP1 HEBP2 XYLT2 RPL3 PREPL NT5E NASP CLTA MATN2 ILF3 RARS1 ESYT1 AXL PLRG1 EIF2S2 PPME1 HNRNPR PAFAH1B3 VASN HSP90B1 PIN4 ABHD11 ZC3H14 SFRP1 NUDT9 POFUT2 FAT1 CASP3 GEMIN5 FLNC SYMPK HNRNPL HSPG2 NFIC OAT ATL3 KPNA4 SNAPIN CC2D1A GYS1 MATR3 COL6A3 ATP5F1B MRE11 PRPF19 HSPB1 SUPT16H CCAR2 WDR33 TAGLN2 B4GALT4 USP11 MAVS CLEC11A WDR45B PGM1 FAM50A TXNRD2 HINT2 MACROH2A1 UBR7 FAM20C SORD UFD1 ATXN2 CIT GRPEL1 ELAVL1 RFC1 STX12 PEPD MAPK14 PPP1R8 SRI APEX1 SCG2 THY1 IGFBP7 TK1 FABP5 EPHA4 PRKAR1A RPL10 CD44 MAN2B1 ENSA CDC42BPB CTTNBP2NL SAMD9 SLC16A3 TFG FLNB SCRN2 PLCB3 POGLUT3 SEC23IP LHPP POLR2H ADAM17 PPP5C DTYMK LUC7L2 FAM120A PRMT5 PAFAH1B1 LSM2 DYNC1H1 EPN1 COL4A5 ICAM1 SMARCA1 CCDC124 EEA1 AGL UBTF SRSF11 MEAK7 FUBP1 KIFBP ARHGAP1 PPIA DIAPH1 TUFM AP2A1 INHBA HUWE1 EXT1 C11orf68 DKK3 CALML5 TPT1 ITGA2 RCN1 NAMPT WARS1 IFI16 SSB CHMP1A KIF11 PSMD6 CLU DNAJC9 CBFB SEC16A THBS1 MRC2 SPART TRIP10 FKBP14 GGCT ERO1A SHPK HYPK AK3 PCNP YWHAH CORO1C ASCC2 OS9 ALYREF S100A7 RPA2 CPSF7 IL6ST NPC2 CEMIP GLRX5 BACC1 DHFR FST NUCB2 AKR1C2 MCM5 PPIF ZNF428 SUMF2 ABHD10 YKT6 UAP1 IGFBP6 GAMT ITGA6 PPP1R10 PDXK MSLN ZRANB2 FKBP3 ADAM15 GALM C1S PRPF40A ATXN2L PPA1 MCM4 CHERP UBE2S HNRNPK CDC73 CSPG4 TAGLN UNC45A CD59 PARK7 PGP PPP1R7 TIMP1 TMPO ADAR ENPP1 NHLRC2 DLG1 RBMXL1 NHERF2 AKAP8L LRRFIP2 COPS2 SPATS2L ADH5 SRPX2 H1-2 GSTP1 YWHAB PLA2G15 SEMA3B ANP32B BASP1 KPNA3 LTBP1 CS ACBD3 TWSG1 SMPDL3A CANX DDAH1 CNOT12 NUFIP2 TAX1BP3 NMT1 PDCD4 PDLIM1 COL5A1 MARCKS VTA1 GMPR2 NNMT TES ITSN1 CDC16 RBM10 SDC1 LRRC20 IPO7 DERA MTDH CLASP1 RPL6 CD33 AGRN UBA3 DAG1 OGFOD1 RNPEP APLP2 TBC1D10B GINS3 DUT TIMP2 GPC1 PPA2 GNPNAT1 PSMD12 IDH2 PITPNA CALD1 DIS3 PLS1 PRDX4 ZNF638 ALDH16A1 FBN1 NDRG1 LGALS1 NOLC1 NPTX1 ALDOC TPMT MASP1 RELN CSTF3 GRN HSPA5 CNPY4 PYM1 FKBP15 TIMM13 CNOT1 GPI DDX17 GINS4 STAT1 EIF6 SF3A3 DNAJB11 PCDHGC3 SNRPA VARS1 CD2AP PHGDH TGFB1 OSGEP CTSS XRCC1 P3H1 FTO SLK ADAMTSL5 HCLS1 PSMC3 CHLSN ITGA3 NBL1 CRELD2 EWSR1 KPNA2 RBM17 PIR PA2G4 GLA ARPIN SYAP1 PPP1R18 TJP1 EXTL2 EEF1E1 NUCB1 ROCK1 RPE CORO1B VCP LEMD2 SNX9 STRN3 LUM HS1BP3 CDH2 MVP SAFB2 CCT7 PDLIM2 UBAP2 HERC4 UGP2 NIBAN1 GOSR1 RPL13 PLBD2 ELAC2 DCTD CTSL STAG1 NLE1 NAA15 OSBPL8 MAP4 WBP4 HSPA4L HMGN2 KARS1 SRSF9 RMDN3 HADH HDGF SEC31A ADGRG6 GRB2 MEPCE TATDN1 TOP2A YWHAG USO1 LONP1 ANXA5 SRP14 EXOSC5 RAB11FIP5 KHDRBS1 LETM1 PAPSS1 CBR3 HAPLN3 LACTB2 TMOD3 PFDN6 DNAJC8 MBTPS1 PCBP2 FAM114A2 DBR1 AP2B1 TBL1XR1 GOT2 FIS1 FERMT2 TLN1 ADD3 PSMD13 TOMM70 MINPP1 EGFR GOSR2 SERPINH1 AK1 MIF IWS1 FLII G6PD LOXL3 EPRS1 GIGYF2 NEK9 IKBKG HAGH PSMB1 MTR RAE1 PSMC6 CCT8 FKBP9 CSF1 ACLY GNAI2 HARS1 ZFR CAPG SF3B2 SAE1 CDV3 SHMT2 COTL1 CLTB B4GAT1 SECTM1 OSMR HIBCH CFB SNX2 TIPRL COPS7A INCENP ZC3H11A BKGD B2M HMGA1 CMC4 BZW2 LGALS3BP INTS13 TAF10 NFU1 C1R RABGGTA GSN AKAP8 TNPO3 OLFML3 U2SURP DCTN2 CHORDC1 GSTM2 LGMN PFAS PGLS DHPS TPM4 TMED4 DVL2 GOLM1 B4GALT1 BTD CHMP4B MAD2L1 GLRX SERPINE2 COPS3 LRRFIP1 PXN DAB2 GBA1 EXT2 GMPS TCEA1 LMCD1 PCMT1 PPM1G METAP2 MCRIP1 DHX15 ADAM9 IQGAP1 PHAX EIF5 PRPF8 CRYZ MCM7 RANBP3 AARS1 EEF1G ENO2 GCLM PYGL RECQL PSMD2 PDPR MGAT1 SNAP23 ZNF207 HSDL2 COL4A1 KPNB1 PSMA1 IST1 DCXR GORASP2 MAN2A1 CCDC25 API5 CTNNBL1 SAAL1 CSTA TOR1AIP2 TWF1 RBM26 RPA3 FAF1 SPECC1L VPS4B ARL2BP ZYX PLAU COL6A2 MAGED2 EZR BST1 PFDN1 FBLN7 CLIP1 CDK4 PSMA3 EEF1D ACAA2 NUDC HAT1 ACO1 ITGA4 NQO2 UBQLN1 GRHPR RCOR1 ETFA SEMA4B RNF114 PDGFRL AP3D1 FAHD1 YTHDF3 CD55 CSDE1 EPHA2 CBX5 GPHN HIP1 TOP1 PMPCA GLRX3 AMPD2 EFHD2 HSP90AB1 UBE2T UGGT1 FARSA MVD HINT1 HDAC2 PYCR3 CARM1 CEP290 ATP6V1A HNRNPH3 SFPQ PROCR BAG6 ARID1A PDAP1 CLN5 OCRL CDKN2A ENAH PKM JAG1 NRP1 SSRP1 LAMC1 PITHD1 GALNT10 NT5C BROX ENPP2 STAM2 UCHL3 PWP1 ARHGAP29 RBX1 TMEM132A UGDH SERPINB8 NAP1L4 GDI2 PPP2R2A DDX23 PBDC1 TPR NUDCD1 GALNT1 TPP1 GPS1 NUP98 AHSA1 COPE PDCD6IP COL6A1 COLGALT1 LDHB LYPLA2 ADAM10 GM2A PPIL4 DNAJB6 GALNT5 PSMD5 DUSP3 PSME1 WDR55 HCFC1 GAA QNG1 DYNLRB1 MARCKSL1 NID2 BCAP31 NAGA WDR43 RIDA SEC22B AIP SMARCC1 DCK LIG1 CTTN LTBP4 FASN SLC12A2 CACYBP GNS CIAPIN1 GIT1 COPA MGAT5 UBE2G1 NRP2 PHF5A CTNNA1 PRKACA KTN1 CSTF1 STK24 CCDC12 TBC1D23 AHNAK2 DLGAP5 PSME2 NENF S100A16 DDX6 SNX18 BPNT1 GSTO1 NTN4 CASK PSMD10 ROCK2 WDR12 DCPS MCAM TERF2IP NSRP1 HEXB MYG1 CPA4 TPX2 LIF FBN2 UBXN7 SIAE ATP5F1A USP10 CLIC4 EPS15 GLG1 DHX36 RPS2 UPF1 KHSRP LYPLAL1 HP1BP3 NDUFS6 LUZP1 TXNRD1 MCM3 GALK2 RANBP2 EIF3H RBMX SORBS3 PRCP SRRM2 PPP6R1 CXCL16 GPKOW MGAT4B CFL1 DDX5 MYLK PSMF1 ARPC1B ATP6AP2 ACY1 TAF15 NAA20 STX6 EXOSC10 RBM12 CUL4A NEU1 NUP54 NLN TXNDC5 PRDX2 AP3B1 ATRX BAZ1B ISG15 EIF3B VCL ABCF1 BGN NLGN2 PPP3CA CDK2 DBNL SLIT2 PLOD1 TPST1 ARHGAP17 TGFBR2 H1-10 MXRA8 DLD HNRNPU DPYD RABGGTB PLP2 PCSK9 SWAP70 IPO5 PFDN5 VEGFA DPYSL2 LUC7L HSPBP1 TGFBR3 GAPDH SYNCRIP WNT5A WFS1 CPPED1 PCOLCE BZW1 TXLNA UBE2I DTD1 QSOX1 ADAMTS12 THSD4 STAM TP53I3 PDIA6 NAGK HPRT1 BAG3 ATP6AP1 ZC3H18 MBNL1 MYOF ACOT7 FAM20B MFGE8 ASPH SNX5 CCDC9 UXS1 FTL RPS15 FAS LMAN1 CNRIP1 NID1 ADNP THUMPD1 EIF5B PDS5B PDS5A PDE6D CDC5L SPPL2A THOP1 TNFRSF10B CNN2 CAT CCDC50 LAMP2 ATP1A1 LANCL1 UBE2Z TXNL1 LIPA SDCBP INPP1 CSRP1 GOT1 G3BP1 DAZAP1 MMUT AKR7A2 THYN1 RBBP9 ALDH7A1 OCIAD1 TRIM25 SEC24C GGA1 DYNC1LI1 CGGBP1 TCERG1 RCC1 IL6 SMOC1 PSMB4 IGBP1 PMPCB KHK ECE1 CCDC6 PPP6C UBXN1 VEGFC RPS17 CYB5R3 CAP2 ESD NECTIN3 PCDHB14 TPP2 SLC3A2 MYEF2 NUDCD3 DNAJC10 NIPSNAP3A ANGPTL2 CNPY3 EEF1B2 ACP1 SPAG7 CNPY2 SNX1 SRRM1 IRF2BP2 CADM4 NUDT3 DCN SDC4 EFNA5 OLA1 LEO1 CD46 UBE2A CXCL3 OGA IMPDH2 CD9 DDX1 RPL34 GLOD4 AKR1C3 LXN SUGT1 XPO5 NOTCH2 PRRC1 KIAA0319L AFDN WDR82 PDGFC CSF2 BCAT1 SNX12 PNP BCCIP ENOPH1 KGD4 GOLGB1 PEA15 MMP14 DCUN1D1 RNASE4 OTULIN UBA1 OLFML2A ANLN FRG1 PAMR1 RRBP1 PUM3 RTF1 ATG16L1 FAM114A1 PYGB STAMBP SART1 PARP1 UCHL1 TIAL1 CBX3 FH GPATCH11 CAPRIN1 HTRA1 CPOX GATAD2A IGFBP3 DYNC1LI2 BTF3 ARHGDIA SPAG9 PPP1R21 LDLR CCT4 SNRPB2 DBN1 SERPINA1 WDHD1 EIF2B2 BRD4 MYO18A RBBP5 HLA-B IPO9 STX4 IFITM3 IMPA1 OXR1 EML4 INF2 C1QL1 AKR1B1 ERC1 EFEMP1 PGM2 ENO1 RING1 ATRN ZFPL1 TGFBI LCN2 SELENBP1 PM20D2 CCT5 COPG1 C3 CEP170 TRIP6 TARS1 SCPEP1 OTUB1 SVEP1 CUTA CPSF1 PML RALY PRDX6 OXCT1 PTBP1 PRDX1 PTPRG OGFR RECK SEC24D HMOX1 DENR CTSB MAP1B CNN3 DYNC1I2 UHRF1 TMEM59 RRM2 NUP62 XPNPEP1 ANP32E APRT CAPZA1 PSMB8 PLPBP THRAP3 ACTN1 LMNB1 RBM27 ARFGAP1 CFH AHCY TTC1 EXOSC4 LTA4H MIF4GD POP1 EFNB2 IARS2 FKBP10 LYAR CUL2 SON ATXN10 TCOF1 YLPM1 COL8A1 PPP6R3 LARP1 MRTO4 AP2A2 RUVBL2 HDGFL2 PRKDC COL12A1 EIF2A SEC13 NPM1 TBC1D5 CD151 PPP4R2 LRG1 NONO TNC CRIM1 NPLOC4 COL5A2 DFFA MAT2A HEBP1 B3GAT3 MYL9 LAMA1 TFRC RUFY1

Column: 41598_2024_59901_MOESM3_ESM.xlsx-WT-KO_2-Gene_names
Genes (2296): CSRP1 GET3 ADSL CKAP4 MBTPS1 LARS1 SF3B1 PSMD3 PSMD1 PTMS SERPINB7 FLG SERPINB8 DGCR2 AGO2 GINS3 THOC3 SMYD5 C1GALT1C1 LRPAP1 UBE2L3 YTHDF3 LAP3 IFI35 SRGN WDR26 RBM12 SF3B4 AASDHPPT TOR1AIP2 EPN1 SORT1 TJP1 SELENBP1 HNRNPF AHCYL2 PSMC4 PSMB7 CDC42BPB ARHGAP18 UBR4 MRC2 TMEM109 SDCBP CRYZL1 ZNF207 PDIA6 TFAM DPP9 ULBP2 SYMPK PLAT EEF1E1 SYAP1 CMBL HMGB2 TFPI PDAP1 VAT1 WNT5A VTA1 CAPNS1 DDAH2 SERPINA1 NUP43 EIF4A2 HK1 NUDT5 LOXL2 ATP1B3 FBLN5 CHID1 CCT8 CRTAP SRSF2 SMTN SHMT1 DYNC1I2 GLG1 ECPAS PSMC2 TSNAX GNPNAT1 MYL9 QRICH1 VASP NHLRC3 COLGALT1 BKGD CSTF2 FTH1 VCP EIF1 PARP1 AKAP12 CHPF RPS21 LSM2 UGCG PITHD1 HNRNPA3 PPM1A RPS25 H3C15 H2AC20 GALNT5 GRHPR FAF1 SF3B3 DAZAP1 NCBP2AS2 SPTAN1 ARL2BP CUL4B ESM1 ISOC1 B4GALT1 STC1 THY1 COPS5 SRM ATG3 GNPTG PCYT1A CHMP5 DNM1L MEGF6 GINS4 TSLIG3B SMNDC1 TPD52L2 MACF1 RECK MANF RPS19 ARPIN IGFBP6 RPA3 LIF ERGIC1 KIFBP SSC5D SKP1 MYDGF FARSB TPBG NRP1 PPP1R2 PPA2 USP7 EIF4B PRDX2 PPIH ENO1 SRRM2 PSMC5 CUTA UBA6 EXTL2 LGALS3BP PTPRK PRPF4 STK24 SRSF6 DYNLRB1 AKR1C1 PLOD2 NAA50 EMILIN1 COX6B1 SIRPA FGF21 BCAS2 HADHA IFITM3 PPIA STT3A PRDX6 DCTPP1 DUSP3 C11orf68 CS APLP1 SEC23A NPLOC4 GYG1 SPAG9 IGBP1 IGF2R CLSTN1 ZYX BST1 SIAE PAMR1 USP5 SEMA7A SHOC2 UBA2 SERBP1 PUS7 CRKL CLN5 ANLN LMAN1 DKK1 PHF5A PEPD PSMA7 UFD1 NANS MAP1B MARCKSL1 RPA1 DNAAF10 SNRPG PCBP1 IFT25 RNASET2 BPNT2 SLTM LUM SPTBN1 SMARCA5 FKBP10 ATP1A1 VPS45 SRSF3 IMPDH2 PGP IGFBP7 DST UPF1 FKBP4 NCSTN PLRG1 LMNB1 EIF3H NID2 SVEP1 TXNDC9 RMDN3 RPN2 OAT OXCT1 EDIL3 PLA2G15 CEMIP HMGB1 CLDN11 DNASE2 COL7A1 SERPINB6 RARS1 PHB1 ECHS1 PPAT ELAC2 DDX21 TSG101 FKBP7 ACAA2 GXYLT1 IGFBP4 SERPINA7 GNB2 MAPRE1 ADAMTS1 CBX1 DDX23 RAB14 ADAM22 CCAR2 FRZB IDS TRIP11 PPP6R3 TCERG1 CRYZ ARL3 ALCAM COPB2 UCHL1 EIF3J MAPK14 EDC4 HIBCH DFFA CBX3 MICA TIPRL PRKAR2A PEBP1 PSMD5 TMED9 EIF3I GSTP1 RPS17 EPRS1 LAMA2 LRG1 YKT6 GAPVD1 RPS20 AP2S1 NRG1 G3BP1 THUMPD1 NUSAP1 FLYWCH2 KTN1 PSMB9 ACSS2 HAGH SRA1 SMARCC2 RPL24 SRP14 TMED7 UFM1 POFUT1 PSG4 TERF2IP EEF1A1 COL16A1 TXN METAP1 HSPBP1 PWP1 HDGFL3 NAXE ADD3 ATP6V1C1 FZD2 NDST1 CANX HARS1 PTN UHRF1 PFKP DPP3 FSCN1 TNFRSF1A SUPT5H FARSA GLRX SF3B6 VPS33A HEXB RPL13A FAHD2A CYRIB NEDD8 GOLM1 HCFC1 APLP2 CUL4A PRPF19 IFI16 GATAD2B GBA1 MEPCE AKR1B1 PSIP1 STX8 RP2 AQR UBE2T CTBS GAA ATIC STMN1 PRPS1 SMC3 TAGLN2 NECAP2 HBS1L SRSF9 SWAP70 UBE2S CLINT1 ACO1 SCAMP3 SQSTM1 FASN RPS15A NT5C GLRX3 H1-0 PVR WFS1 UBQLN4 FLG2 SLC16A3 CTSC EIF3F U2AF2 HMOX2 ANG CAP1 HSPE1 ETFB GBP1 APIP KHDRBS1 ARIH2 SUMO2 UBE2K UBE2I UQCRC2 PAFAH1B2 TXNDC12 EIF5B ZPR1 ANXA2 RCN1 ALDOA CDC42 CSNK2A3 TIMM44 BOD1L1 DCTN3 FUS EEF1D SND1 CLIC1 RNASE4 HEXA NAA10 TIMP2 CNOT1 FAF2 FRAS1 SARNP MAP2K2 TRIM28 EIF4EBP1 AXL NUDCD3 BRCC3 IPO9 SORBS3 HINT1 MT2A MTREX STRN LGALS1 ANPEP ANXA11 DNMT1 EML4 DNAJC8 GNB1 MSN RAB2A ABRACL ADAR NOP58 PGRMC1 XPO7 PCNP RPL34 PSMB2 EIF3B TMEM59 FUBP3 NONO TSPAN4 SECTM1 PDXK RAP2C CD2AP NOTCH2 TTC1 PAPOLA ADAMTSL5 TPMT AK2 AHNAK MDH1 QSOX1 CARS1 CHCHD4 CAND1 RECQL ITGA3 SMC2 PPP2CA UTRN CTNNB1 XRCC5 CDH2 CCT3 PSMD12 COPG1 PAFAH1B3 NSUN2 SOD1 HLA-E ERP44 TECR AGL PFDN1 RAB1A NUDT2 PSMB3 NHERF1 TWSG1 LY96 GSN YWHAG NLE1 ABHD14B PITPNA SPATS2L RPL27 TGFBI ADK RPL18A TGFBR3 MATN3 CAVIN1 PSMB10 ELAVL1 SEC31A RPL14 EIF2B5 CLTB PSMC6 WARS1 RPL32 SPRYD4 OSMR IDH1 DNPEP ABCE1 SERPINE1 PAXX LIMS1 ITM2B ARF4 WBP11 PCOLCE2 SDHA DDR2 COX17 MAN1A1 LDHB PLEC EIF3G ADGRG6 NAMPT WDR43 RPL3 SRRM1 FDPS FAM91A1 NRBP1 COL6A1 ACYP1 BASP1 PLS1 AHSA1 NECTIN2 INPP1 ANP32A CTPS1 MLEC SSR4 CAB39 NCBP1 SIN3A SRRT EIF3L LETM1 EZR PAM POLR2A SAAL1 PPP6C ACTR10 EXOSC8 LRPPRC FAT1 SRPK1 CORO1B AHNAK2 LIG1 AIP IAH1 CD59 MATR3 PLK1 PODXL MASP1 API5 AP2M1 MAD2L1 ALAD LRRC17 SNU13 FDX1 DDOST CYB5R3 FLNC RBM10 LTA4H NME1 PPP1R12A FZD6 SGTA BTD DTYMK UBE2L6 U2AF1 PI4K2A PSMB1 ACBD3 SNX2 RMDN1 HSP90B1 C3 PYGL RPS28 PTK7 TXNRD1 ANP32B PRDX3 CCN1 AP3S1 RGS10 BCAP31 CSTB UGGT1 LAMA4 P4HB CAT TPI1 ACTR2 ANTXR1 ARPC1A THSD4 GAPDH STOM BCAM CDK2 EIF2A NRP2 COL5A1 MXRA8 NUP93 LXN EEF1G RPL36 S100A9 LUC7L3 CD99 NIBAN1 CCT6A GSS FLII DARS1 GEMIN5 PARVA TMPO NPEPPS DNM2 RAB6A TNFSF15 PSME2 HNRNPD RBM14 LDHA GALNT7 TMEM132A TPST1 HADH DIS3 ERO1A TPM4 HNRNPUL2 PRPSAP2 LOX CTNND1 HNRNPK FIBIN RPL35A NEU1 FTL SCRN2 GALNT1 PSMC3 CTSA FAM20B TFG COL12A1 CSTF3 ACTN4 RPS13 FTO GPI LAMC1 USP14 IL6 RPLP0 NUDT9 BAG3 CSPG4 CTSL STX4 HSPA5 MAN2B2 EIF2S3 MTA1 UBE2V1 RPL7 TRIM25 PTX3 UBE2N CBX5 ARPC5 RAE1 TK1 GTF2I PPA1 SLC1A5 PLIN3 IL6ST B4GALT4 GNAI3 GABARAPL2 DCBLD2 BCLAF1 LAMP1 UBE2H MTR VASN NSF NFYC CRAT QSOX2 KRT1 UFC1 CADM4 U2SURP RPS16 EFEMP1 RRP9 NISCH TP53BP1 PCID2 NOP2 EIF3K NUCLEOLIN HSPA13 TPM3 USP10 RBMX CLIP1 RUVBL2 MGAT4B AP1S1 COL1A1 C4B RAD21 HNRNPL UBFD1 RAVER1 ALDH18A1 PREP PDIA4 TCP1 SRPRA GOLIM4 TMX1 DNAJB1 MAPK1 CAP2 NNMT FAHD1 DPYSL2 SNRNP200 NACA VDAC1 LRRFIP1 GALNT2 YWHAE KRT5 CLIC4 LACTB2 PIN4 EXOSC4 BCCIP CIAPIN1 FBLN1 CARM1 LRRC47 PPIB PPP2R1A TP53I3 TSN METTL14 SF3A2 USP39 METRNL UCHL3 UROD SUGT1 NPTN APEX1 EIF3C YLPM1 PPP2R2A SERPINI1 DCTN2 DIAPH1 FHL1 SEC23IP KAZALD1 CFL2 SMOC1 TCEA1 RPL22 CLASP1 NHLRC2 DNAJA2 DNAJB11 S100A11 TRAP1 ALDH16A1 KPNB1 SNRNP40 PCYOX1 RPL27A SPIN1 BCAR1 SF3B5 CST3 MOB1A CHERP LASP1 PPIL1 CTSB SYNCRIP ITGA6 FLNB NUCB2 SNCA ILF3 PSMA2 MRI1 CXCL8 INHBA OLFML2A RPL8 ATRN EXOSC2 GCLC RACK1 ABI3BP LYPLA1 SMC4 LRRC40 PPP1CC SNX12 RPL31 EDF1 MYO18A ELOB H2BC14 COPS4 SNRPA PTGR1 PPIC AHCY EGFR TKT RPS18 NIBAN2 PICALM PPT1 ATP5IF1 PNPO EEA1 ARFGAP1 PLAU IARS1 LTBP4 SEMA3F SEC16A MATN2 EPS15 CUL5 ETF1 MTPN MAP1A ACTA1 B2M EIF1AX CDH6 ACTN1 LUC7L2 CSTF1 DDX39B THRAP3 FNTB NMI NAPA ACTR3 TRIR ILF2 SLITRK6 PGAM1 SUMO3 HDGFL2 NPM3 PDCD5 PDE5A DLD TXNDC17 ASL COX5A HDAC1 CSF2 SLC2A1 PXDN CDH4 VEGFA UBR7 XPNPEP1 SEC24A VARS1 SAR1A TPP1 LONP1 RTN4 RPS23 MIEN1 HS6ST1 LIN7C NOLC1 TUBA1A NTM LAMP2 BROX DNAJA1 ATP1B1 CHAF1B ABHD10 NPTX1 BIN1 TUBB6 ARHGDIB NUP54 MCTS1 RPL5 HNRNPR ITGA2 PPP3R1 LMO7 VPS26B CPSF7 STRAP UQCRC1 USP15 EPHA4 HNRNPC DDX19A VPS35 ZRANB2 AGRN MCM4 ARHGAP17 LRRC59 CLSTN3 ABCF1 CALML5 SLC25A6 NDUFA8 SNX6 RTN3 UBXN7 TIE1 NSFL1C STAM MTDH TAX1BP3 TMSB10 ATP6AP2 OVCA2 CUL2 HSD17B12 KPNA2 C1S EIF5 IMMT HABP2 AAK1 CSRP2 RAB11B IMPA1 CZIB ENAH GSPT1 ARCN1 GMPR2 PRSS23 AIMP2 RPL4 B3GNT2 ACO2 FBN1 SNRPD2 MBNL1 ENPP2 PHPT1 DHX9 OLFML3 GCNT1 RPS7 ATP5F1B PRPF8 GNAS MVD AP1B1 GOT1 OPA1 ADAM9 HTRA1 NR2C2AP SBDS GOT2 PGM2 WDR77 LIPA NUDT3 RPLP1 DHX15 FAH TIGAR YBX1 YWHAH EXOSC5 FAM50A SHMT2 LTBP1 RPE RPL11 MRE11 KRT16 RBBP9 PABPC1 PSMD10 ST13 OS9 CAPRIN1 NQO1 MOCS2 WNT5B CACYBP CCDC124 ANXA7 PRDX5 MIF BOLA2 DDX17 GSR NUCKS1 BLVRB ARHGDIA AZGP1 ENOPH1 PSMB8 CWF19L1 ARL6IP5 RPL29 IST1 KPNA3 PFDN5 PTMA TLN1 TNPO3 SCFD1 PLS3 SERPINF1 TNC PDCL3 PDCD10 MAP1LC3B MTAP GTF2F1 CGREF1 MET TJP2 RPS14 COPS2 TMOD3 KIF27 BRD4 CPPED1 DNAJC9 GLRX5 CD82 TOP1 VCL ATP6V1A RPL19 TFPI2 SNX27 CEP290 FGF5 PCBP2 NMT1 ALYREF ADPRS SNRPD1 GLUD1 XRCC6 MARCKS LRRFIP2 FAM20C NBL1 GRN SLC38A10 PTGES3 S100A13 TRIOBP ARPC1B PRCP RABGGTA ATP6V1G1 ARFGAP3 FUT8 CPNE3 LPP CTTN ARPC4 LYPLA2 YBX3 FUBP1 ISG15 CPZ PPME1 DPYSL3 SP100 ADAMTSL1 PAIP1 PSMA1 NEDD4L OGDH LMNA KLC1 FBLN7 B4GAT1 PSMD2 RTCB RABEP1 SLC3A2 GMFB HYOU1 SEMA3A PSMA6 ACTL6A ACLY GNPDA1 MAP7D1 SF1 SH3BGRL CHD4 ATOX1 MYLK PSME3 ATXN10 XRN2 STAM2 KIF11 SEC24B SEC14L2 MGAT2 FSTL1 BUB3 FBL DCTN4 RUVBL1 TBCA S100A6 COPB1 PLA2G3 SH3BGRL3 TPT1 PPIF TUFM VPS29 CD248 ADAM10 DCN IDI1 TIMM9 TAGLN PCDHGC5 SET MAT2B WDR1 PPP1R14B GSTO1 KIF5B RBM25 TRIP10 PCDHGC3 MYEF2 RPS27 DBN1 ROCK2 ACSL4 HSPA4 PRPF40A MYCBP TACO1 SFRP1 HEBP2 ENO2 SCG2 SLC38A2 KPNA6 USO1 VBP1 PRKCI RPS2 PRKCSH AAMDC AKR7A2 CADM1 DNMBP PSMG1 POGLUT3 SOD2 GLO1 ETFA CD81 NOP56 CD109 ADISSP CAV1 PTPA DDX3X MCMBP WDR82 DIABLO CKAP5 COTL1 ATP5F1D RPL37A BCAT2 SRP68 LMNB2 UBQLN1 CSE1L LIMA1 VNN1 AIFM1 FABP5 SRPX2 DDB1 H1-2 CXCL1 EFEMP2 COPS3 PROCR UGDH ECE1 DAB2 CBFB GPC1 LAMB1 MTHFD1 BTF3 TUBA1C SLK P4HA2 CCT5 FAM114A2 RBBP7 IPO7 TGFB1 PIN1 HSPA4L TWF1 PGM3 ASNS RPL13 ZNF428 COPZ1 CDC5L KIF20A LAMB2 ACOT7 G6PD BABAM2 IPO11 ARHGAP1 COPS8 HSPH1 UBLCP1 SPPL2A NUMA1 THOP1 KPNA4 CHMP3 RPLP2 LSM6 PSMD11 KRT6A DCUN1D1 NARS1 CTSD LSM12 RRM2 GYS1 PYM1 GABARAP HNRNPUL1 DSTN SEMA3C NAGA DAG1 PPP3CA P4HA1 CD33 CDK4 ASPH NEK9 HDAC2 RPL10 MGAT1 VTI1B NECTIN3 NOMO3 HSPA9 SMC1A GREM1 LRP8 WBP2 TIMM10 CNN3 DCTD ISY1 ADD1 IL1RAP PDLIM7 CFL1 IQGAP1 PDLIM1 GNG12 AKR1C2 MRPL12 MEAK7 LTF PTBP1 SUPT6H MANEAL CTNNA1 RRBP1 IGF2BP3 BLMH FKBP1A PLCG1 SEC24C HIP1 LSM8 IGFBP3 FAU MORF4L2 PDLIM4 SRPX COL1A2 SNRNP70 GRSF1 EIF2B1 EPHA2 CHRDL1 WDHD1 GNS COPS6 EIF4A1 SPARC DNAJC7 SUB1 PPP2R5D TIMP1 ALB RSU1 TPP2 ITGBL1 NPC1 RNH1 HNRNPA2B1 ZFR FH SNRPA1 EXOSC9 SIL1 DCTN1 ADSS2 APMAP TGM2 HEXIM1 EIF3E PALLD DRG1 CUL1 MYL12A UCHL5 MSLN CCDC80 LRP1 ZMPSTE24 PITPNB RPS8 CPNE1 RELN GOLGB1 NIT2 PACSIN2 TENM3 RPS11 PM20D2 CD47 CHMP1A SSBP1 COL8A1 TFRC ATL3 PFAS PSMD14 TIMM13 AP3B1 HNRNPH3 NME2 FXR1 SCP2 FBXO22 UBA3 OSTF1 TOMM70 PLBD2 ALDH7A1 PDLIM5 SAP18 LPCAT1 PTPRF RAI14 TWF2 CYFIP1 CAPN1 ATP6V1H TMED4 NUDCD1 CLTA TPX2 SNX9 OLA1 PHGDH PLAUR XPO1 BTF3L4 NT5E PLPBP FAM3C IDE H2AZ2 CUL3 CPED1 GAS6 HSPB1 ITGA5 TNFRSF21 PRRC2C LSM14A SUPT16H SERPINE2 PSG5 RAB1B KRT14 DCD TRIO HNRNPA0 DBNL EIF3M MTA2 FGFRL1 SRP72 SNRPB2 ADPGK SEMA5A MANBA BZW1 MGAT5 RPSA H1-10 CSDE1 PSMC1 ECI1 VCAN KIF23 KRT2 PEA15 SEC61B EIF3D COPS7A GLOD4 OSGEP SAMHD1 TCEAL3 DBI ANP32E RAD23B SDF4 RPL9 PDXP RAD23A S100A16 DKK3 SAE1 RPL15 COL6A2 PKM FN3KRP CALR EPHB2 NAGLU A4GALT NUFIP2 LAMA1 RO60 RBM27 S100A10 NUP214 PPP1CB EIF4A3 RPL35 SRSF7 PSMA4 NTN4 TM9SF3 GGCT EWSR1 EFNB2 RHOG CHST7 PRKACA FGFR1 RBM3 PSMB6 THBS1 DDX1 OTUB1 CBR1 MAT2A KHSRP JPT1 MFGE8 COPE HRAS ANTXR2 PSAT1 PGRMC2 SNRPC CNN2 RHOA FIS1 RAB8A PARK7 CFDP1 YTHDC1 HYPK LOXL3 EFHD2 STAT1 HLA-B PTPN23 TARDBP SF3A1 NT5C2 CLMP HFE PLCB3 CLEC11A HLA-C HSPG2 ARPC3 BPNT1 NT5DC1 SNX1 CCBE1 ERP29 COMMD9 RPL21 PDGFRL RCN3 TAF15 HMGA1 PRMT1 SORL1 RPS4X RPL7A NUCB1 COL4A1 YWHAB SRP9 PDGFC FUCA2 CAPZA1 RAB32 RTBDN TOR1AIP1 ITGB1 CCAR1 PCNA LANCL1 CCT4 TUBB KPNA1 ERAP1 DYNLL1 RBBP5 PA2G4 DAP PHB2 PUF60 GLTP CSF1 STAG2 ANGPTL2 CTR9 TSLIG3A HLA-A NUP62 RANGAP1 SH3GL1 H4C1 PSMD6 LOXL1 HUWE1 SEC24D COL6A3 MMP14 PFDN6 PSPH ADRM1 PPP1CA TUBB3 NASP ANXA5 LTBP3 ARL6IP1 FKBP9 STC2 SLC25A3 DDT HSBP1 CTNNA2 IPO5 RPS6 C4A RAB5C SLIT2 FAM114A1 EIF2S1 TP53 HERC4 HSPA8 TRA2B TRNT1 OAF HP1BP3 CPOX PROS1 AP2B1 DDX42 WDR45B IARS2 RBBP6 PSMD4 CCNK IRGQ ADAM17 DNAJC3 RPS15 MYL6 VAPA AKR1A1 PPWD1 HSP90AB1 ZC3H6 DPP4 ANXA6 STX12 PCBP3 CAPN2 RPL28 PDCD6IP RPL23A ADNP PSMA5 WDR5 BCAT1 UBQLN2 DYNC1H1 TOR1B NXN RTRAF CD55 IFI30 CFH RAB7A TALDO1 SMS LGMN TXNL1 DERA PRKDC PAFAH1B1 UBR1 GSTT2B TXNDC5 TGOLN2 LDLR POLR2H CCN2 RPA2 NAA25 MME COMT CAST DUT AIMP1 RPS3A ABHD14A CD151 POR G3BP2 IGF2 EIF4G1 SNRPF PITRM1 EMD NDRG1 AK1 EIF4G2 AAMP ESD PYCR1 PRNP HDLBP YTHDF2 WDR12 GFPT1 PCMT1 UBE2M B3GNT9 RPL26 LRP11 ADI1 LNPEP DKC1 PRDX4 ANKFY1 TPM1 RBBP4 ANXA1 TUBB4B RACGAP1 RBM8A GDF6 SLC25A5 KRT10 CDC37 ARHGEF1 SRSF1 ACOT1 TKFC SH3GLB2 CNDP2 PLD3 MAN2A2 TIAL1 MMUT DTD1 VPS26A CNPY3 ESYT1 ADAM15 ECH1 PTPRG GM2A NUDT21 RPS10 COX4I1 CTSZ SNRPD3 HDGF TRIP13 GORASP2 MAP4 UBA1 PRKAR1A CCT7 DSP IGFBP5 PSMD9 RPL18 HINT2 ENPP1 TES MACROH2A1 MYOF UAP1 CIRBP COL4A2 GTF2F2 MCM2 GNAI2 FN1 CAPZB STX7 ERH HAT1 PNN TM9SF2 CHMP4B RNF114 HPRT1 STXBP1 EXT2 ATP5F1C EIF3A PFDN2 CXCL12 MCM3 RBM39 HMGN1 COPA FAT4 UGP2 FKBP3 MMP19 VPS4A PCOLCE HSP90AA1 TRIP6 TMEM43 XYLT2 SSB CBR3 NAP1L4 APEH RPL12 HNRNPU RPRD1B PPP1R7 CANT1 SRI FBN2 ACAP1 ICAM1 LARP1 PGLS DLG1 PSMD7 ACAT2 MDH2 PRDX1 AP2A2 DYNC1LI2 CPA4 NEO1 COL15A1 HPCAL1 GRWD1 NAGK RPL30 PSPC1 PABPC4 HMGB3 PDIA3 KITLG FKBP2 EFTUD2 ARF1 SEC22B ITGA4 S100A4 GRB2 SBSN DHX16 RPS9 RCC2 NUDC HGS MFAP4 CDKN2A PSMB5 TUBB2A CNPY2 HNRNPH1 PSAP PSMA3 CARHSP1 SMARCE1 LSS SEMA3B SERPINB2 HMGCS1 UBXN1 PPIL3 RALY RPS26 ATXN2L PTPRS GPHN MAGOHB PRMT5 PLOD1 MYG1 GNPDA2 RRAS2 CRIM1 HSPA1B NDUFAB1 ENG COPG2 HNRNPDL PCSK9 PFKL AARS1 RPS27A CHORDC1 CXCL10 EXT1 CROCC ATP5PD SLC39A10 GALM CAVIN3 RAP1GDS1 GINS2 TNFRSF12A PYGB EHD2 PSMB4 CLTCL1 HAPLN3 TACC3 SUMO1 ABHD11 TMSB4X YWHAZ CYCS KYAT3 HSD17B4 BCHE ABCF2 ATP2B4 SRSF11 EPS15L1 CASK RPL10A EEF1B2 PPM1G PDGFRB COL5A2 CDV3 PNP H1-5 TUBA1B RPL6 HNRNPM PPM1F APP OCIAD1 NUTF2 DDX46 UBE2Z PURB FEN1 ACIN1 CASP3 PDGFRA NEGR1 PTRHD1 YWHAQ GANAB P3H1 SEC13 MEMO1 NCEH1 PUDP PRPS2 PPP5C HSPA2 CD63 MCM7 PLOD3 MDC1 LMAN2 AP1M1 EIF6 RALA XRCC1 MINPP1 PAPSS1 DDRGK1 EPHB4 EIF4H EEF2 HNRNPA1 GALNT10 HMGN5 SLC25A11 FERMT2 PYCR3 HDHD2 PGM1 SFPQ DYNC1LI1 RPS5 CD46 VLDLR DDX5 BRK1 SDHB RNPEP IPO4 NAA15 VAMP7 OSCAR ADH5 HK2 MAVS DHPS ELOC UBXN4 PSME1 RWDD1 GSTM2 PEX19 ARFIP1 DEK NUP50 NPM1 RANBP2 SNRPN AP1G1 RABGGTB VEGFC HGF TPR RPS3 ATP5PB PGK1 TMX3 CGB2 PFN1 GBE1 TMED10 SNX3 EXOSC7 CLUH GDI2 MIX23 BSG AP2A1 MAP2K1 GOLM2 SERPINB1 IGFBP2 ATP6AP1 STAU1 GPKOW GART PREPL SEH1L GPS1 MAN2A1 VIM CPE USP9X REXO2 SMU1 PML DCPH1 OXSR1 ACTG1 NAP1L1 EHD1 ERLIN1 MPI RRAGC CAD RANBP1 XPOT CLU ZFPL1 SF3B2 DCK DDX6 ABI1 TRIP4 LEO1 BAG2 SORD CALD1 HIBADH LAMA5 PAK2 FHL2 TOP2A TARS1 NLN GLA RPN1 PSMD8 FST ATG5 ALDH9A1 SEMA3D ECHDC1 ATP2A2 NIF3L1 C1R SERPINH1 BUD31 MAN1B1 ARPC2 DDAH1 MVP SDF2 FLRT2 STRN3 AP3D1 MYH9 NAE1 PABPN1 MCM5 PSMD13 CCT2 UBE2V2 PPP1R8 RSL1D1 NPC2 NCKAP1 BANF1 GIGYF2 GALNT4 ALDOC MPRIP PAICS RANBP3 RAP1B TRHDE MYO1C GRPEL1 HMGA2 HNRNPAB NENF CALU BAG6 GGH PFN2 SF3A3 SMCHD1 TTLL12 TBL1XR1 BZW2 EIF2AK2 LSM5 NRDC NID1 SEMA4B NIT1 PIP SAFB SMARCC1 ADAMTS12 DDX39A PTPN11 ARID1A CPSF6 RPL17 ZC3H13 FLNA ARIH1 ACADVL HMGN2 NLGN2 TNPO1 CRK ACTR1A PXN RCC1 HRNR PMPCB MMP1 EPB41L2 ACAT1 STAT3 ROCK1 VDAC2 CLTC CRIP2 TUBB8 ECM1 ATP5F1A LGALS3 TXLNA TBCB STIP1 LZIC PBDC1 CFB ACP1 LAYN RPS12 NHERF2 TXNDC15 RPL36A CAPZA2 GINM1 PLXNB2 SCRN1 RDX EIF2S2 SDC4 HSD17B10 GMPS PDCD6 PGD CXCL3 ABRAXAS2 CPD GLB1 KRT9 CORO1C RAN OSBP FSTL3 RPS24 RPL23 ATP6V1B2 HCLS1 DCPS CHST14 HMBS CCDC25 S100A7 PLAA CMPK1 COL3A1 BMP1 B3GAT3 RGMB CD44 C1QBP EML1 RAC1 OTULIN GDI1 EIF5A HEBP1 TCOF1 MESD SLC25A1 KARS1 HSPD1 UBAP2L MCM6 RRM1 IGF2BP2 KCMF1 ME1 MKI67 MAN2B1 CD9 CSTA SGCE EIF4E AKR1C3 YARS1 AFDN TACC1 METAP2 SSRP1 RFC5 DHX36 NECTIN1 SEPHS1 SCARB2
